Source: Rummagene, which extracts columns of genes from supplementary tables. Genes are given as human symbols even where the study used another organism, and not in the table's order.

Genes (89): ITM2C TOB1 SKP2 GSN FOSL1 TCF7L2 ABCC3 MALL CD44 PARP9 KCNJ5 SPTBN1 PPARG GNE POLD4 JAG2 RFC3 CAPN2 AXIN2 KLF4 SH3KBP1 CAMK2D MLPH CDK19 LAMTOR3 CEACAM1 MACROH2A1 LDLR NAT1 ADCY3 PAICS RUFY2 TPM1 WDR74 KRT80 GLS2 TJP2 CTNNB1 RAB2A ENSA BMP4 IQGAP2 MYC WWP2 BIRC5 SPATS2L TFF2 ASPH SRSF10 EDAR TCF4 MDN1 EHD1 GULP1 YWHAZ RNF43 ITGB6 LDLRAD3 MICAL2 MGLL TMEM80 CHD9 LMO7 MSL1 RBM47 NAV2 BCS1L PPARD PLEC LEF1 PXK PLLP FXN OSBPL1A THSD4 CTNND1 AP1S2 FN1 CDC25A LPP ZNRF3 CCDC9B SLC16A5 BCL2L13 SGMS1 BCL2L11 BCL11A NEDD9 ATP7A
Column: mmc4.xlsx-Table_S4B-Unnamed_1

Genes (89): CD44 EHD1 LDLR TOB1 NAT1 KRT80 LEF1 FN1 SCEL FOSL1 KLF4 SGMS1 CHD9 NAV2 PARP9 MGLL KCNJ5 POLD4 THSD4 PPARD RBM47 SPTBN1 MYC GULP1 MALL RNF43 CDC25A ATP7A ZNRF3 LDLRAD3 ADCY3 PXK ABCC3 WWP2 SRSF10 ASPH TCF7L2 LAMTOR3 BCS1L WDR74 PAICS TJP2 BCL2L11 SLC16A5 IQGAP2 AP1S2 CEACAM1 GLS2 LPP MACROH2A1 JAG2 TFF2 NEDD9 SPATS2L PLEC BCL2L13 CDK19 CAPN1 RAB2A BIRC5 CTNND1 FXN RFC3 PLLP TCF4 TMEM80 SH3KBP1 CTNNB1 CAMK2D GSN MICAL2 GNE CCDC9B PPARG MDN1 YWHAZ BMP4 EDAR MSL1 AXIN2 ITM2C MLPH BCL11A OSBPL1A ITGB6 ENSA TPM1 RUFY2 SKP2
Column: mmc4.xlsx-Table_S4B-Unnamed_3

Genes (21): INO80 ZBTB43 HIVEP2 DNAJC14 NAV2 UBAP2L GTF2F1 C14orf93 USP21 REG1B ATOSA DMAC2 C6orf47 UNKL REG1A EEF1A1 DMBT1 AGTPBP1 DAXX ABL2 MUC4
Column: mmc3.xlsx-Table_S3A-Unnamed_12

Genes (614): SOAT1 YME1L1 FZD6 CAST ANKHD1-EIF4EBP3 CLIP2 LAMA3 BTNL9 POMT1 DDX56 HOOK2 ARMCX5 CASZ1 AURKB TMEM63B ACTR8 SMARCD1 SRP54 FUT3 ANKFY1 PPFIA1 CBFA2T2 ZNF343 NAA10 SENP7 NEB RWDD3 HOXB3 CPSF7 PRUNE2 TAF4B NPNT FOXN2 RASSF1 SLC44A2 CHMP4A MARCHF6 PRMT7 CCDC88A RIMBP3C TMSB15C HBS1L PLEKHG4 DDX42 AKAP8L MGST1 MOB2 PIGT PML ABI1 RBM10 WDFY2 ZNF211 SLC6A20 PTPN21 LUC7L2 ELP2 NSFL1C NCOA1 PLEKHH3 MRPS11 USP22 BSDC1 ARAP1 FAM193A PTPRF TNRC18 SUMF2 SCAMP4 PRR13 BAG6 NDUFS2 VOPP1 ZNF28 NCOR2 CIRBP INVS MTMR3 KIAA0753 ABHD2 NAP1L1 CDH24 RNF6 HDGF ZNF451 SERPINB8 TMUB1 NFATC3 COL6A1 NRN1 DENND3 ADGRF4 DOC2A TFG SIDT2 YY1 SMPD1 TBL2 AHCYL2 DHCR7 CORO1A UNKL WDR25 EVI5 ZBTB38 NIN ERC1 CTSA MUC5B SPTBN2 GRPEL2 MTERF2 MUC17 DOCK9 STUB1 IBTK USP3 MICB EPS8L2 HROB NCOA2 ZHX3 DCP1A MEF2D FKTN BCOR CIART USP36 CASP7 SGSH NUTF2 DYNC1LI2 RNF40 ATP13A2 RAD21 METTL8 SLC35D4 ATP5PB GOLGA2 CYSTM1 NUP214 ZNF207 LZTS3 REV3L TXNDC5 COPS7B RPRD1B NADSYN1 CCDC88C FUBP1 RALGAPA1 NCLN MACROH2A1 XPO7 PKDCC PYCR1 KIAA0513 NAA60 CLPX GOLGA4 NFAT5 NCOR1 AOPEP ZSWIM8 RND3 DNAJC6 OAZ1 ACADM H2AC6 STING1 FOS FLNB FAM3A LMF1 ACTG1 MGAM2 LRPAP1 PRPF38B SPRY1 TSC2 BMP4 AP4E1 TFDP2 AKT2 MAPK7 GDI1 NAV2 ZNF668 SAP130 SELENOS CEP131 MVK SH3GLB1 UBAP1 PGCKA1 PSME4 CHD9 LIMK2 PISD POC5 DEDD PTK2 POLL TBCK SYMPK PXK RRN3 EPHX2 UBE2D3 GRAMD2B COX11 UQCC1 PLCG2 SON ANKRD28 NR1H4 ACOX1 TICRR MAP7 SIAE AKR1A1 C14orf93 AGL ACTR3C ACAD10 FMR1 CDON LAMB1 EIF4G1 DDX17 PTPRZ1 RHOA KRT15 DMBT1 PIP4K2A NUP188 SMARCD2 OSBPL2 FUT6 HSD17B2 TARBP2 PRKACB RNF34 IPO4 SP110 VAMP7 CNOT10 GRAMD1B FUS PRPF39 ZNF544 MUC1 HNRNPA1 PFKFB2 STXBP2 CDK5RAP2 OXNAD1 CHKB CTH PICALM PLAT SCP2 MUC12 THRA TTLL4 PCSK5 SETD5 KPNB1 EIF3B ZNF219 PRRG1 ST6GALNAC6 PDE8B PATZ1 CUL3 AMDHD2 PPIL2 TAB3 FRS2 ELAVL1 CTNNBL1 CAD THAP7 P4HB RPL18A STAT3 ACE SRSF7 USF2 ATXN2 ANKIB1 LIG4 ATXN2L SCAMP5 HUS1 LYPD6B ZNF521 ZFYVE26 NEK6 ASH2L ZFP36L1 ADAM15 ATP5PD PEG10 RHOBTB2 RPL19 UBE4A HNRNPC UBE2N SSH2 RAP1B EWSR1 SEMA4B SP8 WNK2 RPL18 TRABD SLC39A1 SRRM2 MAGT1 APMAP PARN SLC38A7 TRIM34 MCF2L CDH1 SESN3 SEPTIN9 ARHGEF3 HSF1 ATG16L2 CEACAM1 LMNA TOLLIP ARL6IP4 USP43 ARID4B PRR12 PARP3 TAF1D MED23 SYTL5 TFIP11 ZCCHC17 TCEA1 WASHC2C KPNA1 ERBIN RREB1 MCFD2 ZFP90 PAX5 MARK3 ADD1 PRKCD B2M VTI1A FASN AZGP1 PLLP AKIP1 PCBP2 RELL2 PTMA LONP1 EXD2 ASB4 BCKDK RBPJ COL28A1 ST7 ADCY9 WDR31 RHOF CEP78 PTPN11 SRGAP3 RGPD6 ARFGAP2 EIF4A2 AKAP12 GLE1 GOSR1 REG1A ADGRF1 SHC1 SLC9A6 CUX1 FOXP4 MYO18A BPTF CKAP2 TTPAL ANAPC15 FBXL2 PER1 PRP4K NUP98 UBTF ZNF148 TNFAIP3 TK2 TFDP1 FDPS PSMC5 SLC25A3 YTHDF3 CCNC TRAF5 UHMK1 PRELID1 ZNF407 LPGAT1 ELP3 SAT2 TPM1 SRSF10 NPIPB12 HEMK2 LUM SLC25A29 PPIE ITPRID2 MFSD1 CDHR2 MSANTD3 LARGE2 GORASP1 CLUH REPS2 SLCO1B3-SLCO1B7 MAGI1 ZNF395 GGA3 GLRX5 PCF11 SCAF4 MTFR1 HNRNPK MTHFR MCM9 MIA2 POLR3E RTN3 CLK3 PEX11B CBY1 MRTFA PTBP3 MICAL3 NLRX1 DNHD1 PTK6 ZNF462 HNRNPH1 SPINK5 PKP4 GMPR2 EMSY HSD17B4 CLN3 SNF8 CDC27 RBBP4 RPL21 ATAD2B DYNC1I2 PRMT2 MAPRE2 RPTOR VEGFA ESPL1 CLTCL1 CPEB4 C19orf44 SLC8A1 RALGDS RAB19 EGR3 SLC3A2 RPL26 RUBCN SMG8 LY6E GTF2F1 PPP2R5D PLEC CDC45 RAP1GDS1 KCTD10 COL17A1 SLC25A25 MBNL1 YIF1B NADK SPATS2L GCH1 NDUFB1 RPS2 POGZ NELFE MAP1A FRG1 C8orf76 DEPDC5 MELK DHX30 IFT88 DNAJA4 CXXC1 GCAT UCHL5 NEDD1 C1orf52 FNIP1 LRRC41 RBM39 SERPINB6 ANKRD11 TMEM231 IFT122 SHROOM1 GIT2 ESRP2 INPPL1 NT5C PBRM1 KAT5 DNAJC14 TBC1D15 FTH1 PKM LDHA CYP4F11 WIZ TLK2 TMEM106C TLCD2 XIAP ATP11A ATG14 PCK2 PLEKHA8 ITM2C PQBP1 TRMT2B PELP1 RNF187 FBRS CASP8 NIF3L1 WASHC5 SUN2 ZNF518A AP1B1 PKMYT1 BRCA1 NSD2 RBM15 RAPGEF1 SF1 RAP1GAP ADCY7 TMEM94 SS18 ZNF780B TBP PLSCR3 RTN4 FANCL RAP1GAP2 NUMA1 GNG4 TOP3A NOS1AP TLE3 RAB24 MTA1 CHCHD7 HNRNPL SCGB3A2 HMGCL REG1B ACTB HPS4 NUMB SNRNP48 TCF7L2 PPP1R12A DIP2A MTNAP1 TTC8 XRCC6 CFL1 SSBP3 CSDE1 LOXL1 FXR1 AKAP7 NQO1 WDR11 IGF2BP3 AGTPBP1 DHRS4L2 CTDNEP1 BMAL2 POLD1 ACSL1 BRD8 ZMYND8 ZMYM5 EFNA1 LMNB1 SULT1A3
Column: mmc3.xlsx-Table_S3B-Unnamed_10

Genes (631): NUMA1 DHRS4L2 RBPJ NUMB NAA10 MICB NUP188 NQO1 DNAJA4 CXXC1 PPIE ELP2 ACTB ZNF407 RPL21 ZNF211 ATP11A CBY1 PLSCR3 ANKHD1-EIF4EBP3 NT5C MCFD2 NDUFB1 SPINK5 ATP5PB RPTOR NUP98 NUP214 NLRX1 CLN3 ADGRF4 MACROH2A1 ANKIB1 MGAM2 NR1H4 STXBP2 B2M MED23 SLC44A2 SCAF4 RASSF1 PTPN11 CLPX IGF2BP3 LDHA DEPDC5 ATP13A2 RAPGEF1 PLEC SAP130 GGA3 AKAP7 PRUNE2 PDE8B RALGAPA1 FRS2 IFT122 ZBTB38 RPL26 ESPL1 RPL18 RPS9 TLE3 NELFE YME1L1 RPL18A SHROOM1 DNAJC6 CIRBP RNF187 CKAP2 MUC5B CA3 MYO18A KCTD10 COL17A1 NEDD1 POLR3E REG1A EFNA1 METTL8 EWSR1 PRPF38B CPEB4 SULT1A3 CASP8 RAP1GAP MARK3 CLIP2 FMR1 XRCC6 GMPR2 PCBP2 ARFGAP2 MTMR3 CSDE1 ACSL1 LSS LARGE2 HNRNPL ZNF544 SON SAT2 COX11 SPRY1 UBTF DIP2A ATG14 TBP NUTF2 ATAD2B RGPD6 NAP1L1 SENP7 HEMK2 LZTS3 SEMA4B SPATS2L LMNA XPO7 TFDP2 TMEM94 CTDNEP1 CASP7 LUC7L2 CPSF7 WDR11 GCH1 PSMC5 CHCHD7 EVI5 NEK6 CLUH INPPL1 TRMT2B BCKDK SLC25A3 PYCR1 EGR3 REG1B MFSD1 NFATC3 CHMP4A ACACA ZNF518A FANCL ELAVL1 TFDP1 ZFP90 ZNF462 ADCY7 NIF3L1 CYP4F11 PGCKA1 CCNC CASZ1 SRRM2 LMNB1 ATG16L2 PFKFB2 SLC38A7 MPG ABR ARMCX5 LYPD6B NCOA1 YTHDF3 PRR13 FOS ERC1 MICAL3 ST7 NADK ZNF668 TLCD2 ZNF343 ASB4 AKT2 HBS1L TMSB15B POLD1 AGL MUC1 OXNAD1 ST6GALNAC6 AKAP8L SIDT2 GOSR1 CDON HSD17B4 HOOK2 UBE4A TNFAIP3 IPO4 EIF4G1 UBAP1 SUN2 TRAF5 AKR1A1 MAGT1 BRD8 ARHGEF10 SMPD1 IBTK CNOT10 CHKB RBBP4 USP36 MRPS11 PARN PIGT PCSK5 BAG6 PEX11B PICALM DENND3 POMT1 PLEKHA8 SP8 APMAP CCDC88C PPIL2 LAMA3 NAA60 ESRP2 RPS2 FAM193A WNK2 DOC2A NOS1AP EMSY TCEA1 AURKB RHOF FBRS TLK2 ARL6IP4 TUBB RNF40 CORO1A BPTF MAP1A FOXP4 ADD1 TFG CEP131 SMARCD2 GOLGA2 PKDCC C1orf52 KIAA0753 ANKRD28 RAP1B SHC1 POLL PRKACB MRTFA PLEKHG4 UCHL5 NEB ASH2L SCAMP4 PTMA NFAT5 DHX30 PAK6 PRP4K ACTG1 USP43 PRMT2 HROB NADSYN1 USF2 RUBCN MUC17 HPS4 ARHGEF3 LRRC41 UTP4 UNKL UQCC1 STUB1 ACOX1 HUS1 SRSF7 ZFP36L1 AMDHD2 BMAL2 UBE2D3 FLNB LAMB1 COL28A1 CCDC88A INVS DHCR7 LONP1 MAPRE2 MSANTD3 PBRM1 WASHC2C ZSWIM8 CDK5RAP2 KPNA1 EPHX2 PQBP1 SSH2 AP1B1 CLK3 NCOR1 CEACAM1 PSME4 SERPINB8 PAX5 USP3 SOAT1 RND3 P4HB CLTCL1 TARBP2 SLC9A6 WDR25 DOCK9 TBCK ARAP1 PRR12 LY6E LUM PARP3 CUL3 MEF2D DEDD RBM39 TXNDC5 PKM PIP4K2A ATXN2L LIMK2 RTN3 RBM10 ZNF219 UHMK1 GLRX5 TBC1D15 ATXN2 VTI1A NDUFS2 HNRNPA1 MBNL1 WDFY2 DCP1A PSMB8 SLC3A2 H2AC6 ACE NCLN SLC25A25 ZNF28 ARID4B PML FBXL2 PATZ1 NSFL1C DNAJC14 SLC8A1 CBFA2T2 MCM9 AP4E1 KRT15 AHCYL2 MTERF2 TMUB1 ZMYM5 ZNF207 ITPRID2 MCF2L ANKFY1 THRA ADCY9 PRRG1 PLCG2 PLLP GOLGA4 POC5 DYNC1LI2 PTK6 ABCF1 MTNAP1 SLC35D4 CDH24 SNF8 RBM15 PELP1 SNRNP48 WIZ C8orf76 SMG8 GTF2F1 KIAA0513 PRMT7 CTH PPP2R5D YIF1B LRPAP1 TRABD CTNNBL1 VOPP1 SRP54 PTPN21 SMARCD1 FUBP1 CHD9 TAB3 HMGCL ZCCHC17 FUT6 ABHD2 BTNL9 RTN4 RREB1 HSPA1B GIT2 CTSA ZNF780B EPHB6 DMBT1 HNRNPH1 MIA2 VEGFA AKAP12 BRCA1 STING1 EXD2 ANKRD11 FRG1 SGSH GRPEL2 MGST1 ANAPC15 CIART PRELID1 ATP5PD SH3GLB1 SF1 CDC27 OSBPL2 MUC2 TK2 SELENOS SRSF10 CDC45 TBL2 DDX42 TOP3A LOXL1 SERPINB6 EIF4A2 AOPEP PALM2AKAP2 ACAD10 ADAM15 MTFR1 TMEM231 STAT3 PTPRZ1 HSD17B2 TAF1D DYNC1I2 RAD21 ACTR8 NCOA2 CDHR2 ABI1 RHOBTB2 MAP7 DDX17 RAB24 TTPAL MOB2 ZNF148 LPGAT1 RILP SIAE TFIP11 SLC25A29 HOXB3 BCOR SYTL5 EIF3B PPFIA1 FDPS ERBIN TMEM106C SSBP3 RHOA RNF6 ZFYVE26 ZMYND8 FASN HSF1 RWDD3 CFL1 PRKCD TSC2 FZD6 SP110 SPTBN2 ACTR3C CYSTM1 C14orf93 TMEM63B SEPTIN9 FUT3 SLC39A1 RAP1GAP2 TTC8 LMF1 TICRR ITM2C TOLLIP IFT88 SRGAP3 RAP1GDS1 MARCHF6 YY1 PPP1R12A WDR31 RPRD1B MTA1 GRAMD1B TNRC18 REV3L DNHD1 FBF1 TAF4B PCK2 FUS PKP4 SCGB3A2 PRPF39 PKMYT1 BSDC1 AZGP1 SCAMP5 POGZ RELL2 SLC6A20 PTK2 FTH1 PXK SS18 THAP7 GCAT RNF34 OAZ1 C19orf44 DDX56 NPNT SUMF2 MUC12 ZHX3 GNG4 KPNB1 CAST ZNF521 TTLL4 PTBP3 ADGRF1 FXR1 ZNF395 SETD5 MELK UBE2N RIMBP3C NCOR2 RAB19 HDGF BMP4 USP22 RALGDS PISD AKIP1 NSD2 TCF7L2 MAPK7 PER1 LIG4 PLAT RPL19 PCF11 TRIM34 HNRNPC COPS7B MVK ZNF451 CEP78 EPS8L2 FOXN2 TPM1 ACADM GDI1 CDH1 GORASP1 PTPRF RRN3 AGTPBP1 KAT5 FNIP1 GRAMD2B COL6A1 FAM3A SYMPK PEG10 HNRNPK SCP2 ELP3 REPS2 WASHC5 VAMP7 NAV2 CUX1 SESN3 FKTN NPIPB12 GLE1 NIN MTHFR PLEKHH3 MAGI1 XIAP NRN1 CAD
Column: mmc3.xlsx-Table_S3B-Unnamed_11

Genes (343): NSD2 DAG1 EDRF1 TNFRSF10B BACH1 SEPTIN7 GUSB STARD4 NBPF6 UNKL CYREN DGKZ MYO19 PARK7 EDAR COA6 PLSCR1 FAM193A AGTPBP1 ZNF800 HIRA ADAMTSL4 SEC13 RANBP1 BCL2L13 AGL ARHGDIA TARBP2 TMC6 PITPNM3 MAP2K3 CAMTA2 DDX17 CSRP1 WDR20 MGA CTDSPL2 FNBP1L EEF1A1 RNF145 CNOT6 ENO2 DAPK1 SKOR1 ATF3 RAP1GAP PPP4C GOLGA4 NFE2L1 HSPH1 POLR1G FOS ADCY7 MIDN KHDC4 FANCD2 NIPBL DDIAS MORF4L1 CNTROB IBTK POLR3E NEDD4 MGRN1 SRSF5 PKM PLK1 NT5C3A USP19 ASB4 INSIG1 IK RHOT1 BMP1 CFL1 GIT2 NBPF14 CIRBP SCPEP1 IQGAP3 USP6NL HNRNPH1 NPC2 LIMA1 SACK1A ZFAT SYNRG FAN1 MX1 PLA2G2A RIMBP3B PRRC2C ZNF618 HDAC3 GON4L LIMK1 PPIP5K1 WDR74 TPD52L2 ERI2 OSBPL8 FAM13B CCDC9B ANKRD13D PCDHGB4 MLF2 FNIP1 GIPC1 CPNE3 CYBC1 SEPTIN9 RPL17 CDK5RAP1 CASP7 TCF7L2 MUC17 ATG16L2 SNED1 E2F6 DPAGT1 TIA1 TTLL4 ARHGEF3 RMND5B SLC29A2 SLC39A14 CALM3 ROBO1 MED12 UBTF LY75-CD302 CPNE1 PABPC1 HERC4 NDUFS1 DMTF1 PMEPA1 TLCD2 RAVER1 ZNF74 DENND2D LAMA2 GPATCH2L MRS2 AP4B1 DEF8 ADM VRK2 PIF1 MTA1 ATP6V0D1 SENP7 ECT2 HNRNPA2B1 DCTN1 CGREF1 APEH ZNF142 CDC42BPA METTL16 NUP93 ATP5MC1 LANCL1 PPARA PSMA3 AP2B1 SCD MAD1L1 PPP1CB ZSCAN2 NPNT UBAP2 CLCN3 RHOC HMGCS1 ABCA2 SLX1B PHB1 CAD AKIRIN1 RNF220 HTD2 NAPEPLD PACSIN2 E2F8 BIRC2 AFTPH STK4 RPL14 MARS1 PSMC3IP CSDE1 ZDHHC7 CLPB CHTF18 EXT2 MYO6 GLCE PML PUM1 DNAJC14 HAX1 CCDC142 HMBOX1 NT5DC2 MED23 FRMD5 CTDSP2 DDT CLSPN COL17A1 JADE1 RABL6 EIF4A2 FRG1 SLC24A1 ARFGAP2 CTNNB1 TRIM34 HMGCL USP20 HMGXB4 DENND4C CTSB RB1 FN1 PLEKHB1 ERLEC1 SH3BP2 EPPK1 RNF38 ARID3B NUCB1 ATP5F1C NAV2 ZNF470 GANAB SYF2 PHB2 SIRT6 HSP90AA1 ANKRD36C OTX1 ELOVL1 MCFD2 RTN3 CHST15 HTATSF1 CLDN2 MIDEAS AZI2 TP53INP1 ZNF354B MAN2A2 SMPD4 SEMA4D EIF2A TGFBR1 CHERP LGALS3BP ACTN1 VEZT FZD3 TSC2 UROS ACACA CCT3 PRPF39 EML3 MYO1C ZRANB3 ZNF33A SGMS1 XBP1 BID CCDC88A FLNC REPIN1 FGFRL1 TINAGL1 CLASP1 SNAP47 ATP5MG WDR89 HMGCR DUSP1 HERC3 TMUB1 PTPRF B2M M6PR SRP14 HIVEP2 HNRNPA1 SREK1 RSBN1 PHF10 SLC29A1 PTCH2 RBPJ PARP11 DDX54 PLEC DNM2 CTU2 DDX46 CDIPT PELP1 AXIN2 ACACB SAFB INO80C THADA NCOA7 ZNF615 DHX30 PCK1 NCOA4 CS CTSA TNIP1 AP3M2 ZNF92 SKIL WRNIP1 PRDM15 NFATC1 NEURL4 PLEKHG5 MYO7A ANKS3 ERBIN SERINC2 NIP7 HDAC4 TSPAN3 TCERG1 CCDC138 GGA3 NAT9 ACAT1 PRPS2 AZIN1
Column: mmc3.xlsx-Table_S3C-Unnamed_9

Genes (350): SEPTIN9 DENND2D UBTF TCF7L2 MED12 DHX30 RNF220 PPP1CB PTCH2 SGMS1 ZNF618 PARK7 AGL FAM13B LIMK1 NPNT CTNNB1 JADE1 PTPRF CAMTA2 GGA3 MAN2A2 MCFD2 HDAC3 ACTN1 CIRBP PHF10 PHB2 RBPJ DAPK1 CTDSPL2 RANBP1 GIT2 MLF2 TNIP1 CGREF1 IQGAP3 DNM2 DDX46 OTX1 ATP5F1C ADAMTSL4 RAP1GAP CTSA GANAB RPL17 HMGCL M6PR FANCD2 DEF8 CYBC1 PSMC3IP TLCD2 ATP6V0D1 EPPK1 SREK1 CLCN3 LY75-CD302 SCD MGRN1 ADM ARHGEF3 XBP1 ZNF142 TP53INP1 HNRNPH1 PRPS2 AGTPBP1 MIDEAS AZI2 PACSIN2 FRG1 DENND4C STARD4 FN1 RHOC BMP1 RSBN1 CSDE1 EXT2 SEPTIN7 ERLEC1 SRP14 CTSB DDIAS TIA1 ENO2 CTDSP2 FZD3 AFTPH FOS ECT2 ANKRD13D AP4B1 TPD52L2 ARFGAP2 MTA1 MIDN SERINC2 ERI2 SMPD4 DCTN1 TGFBR1 HMGXB4 CNOT6 AKIRIN1 CSRP1 NCOA7 CLPB ZNF92 SNED1 SLC29A2 EDAR UBAP2 DNAJC14 DPAGT1 ATP5MG HIVEP2 FGFRL1 COL17A1 FAM193A CLSPN MX1 BACH1 TTLL4 MYO7A CHTF18 HMBOX1 ARID3B TNFRSF10B ABCA2 RNF38 MORF4L1 REPIN1 ZRANB3 SCPEP1 EDRF1 NT5C3A ZFAT AP3M2 HMGCR FRMD5 USP6NL HDAC4 BID INSIG1 NT5DC2 ACAT1 F2 ZNF354B ZNF470 NAPEPLD CLDN2 IBTK SYF2 MAP2K3 PHB1 LGALS3BP EIF4A2 HERC4 E2F6 RTN3 RB1 DAG1 MYO6 HSPH1 B2M CDK5RAP1 SAFB GIPC1 SACK1A CHST15 CDIPT PLA2G2A AZIN1 IK TCERG1 RPL14 TSC2 LENG8 DGKZ PIF1 USP19 PABPC1 PML POLR3E DDT PKM TMC6 EEF1A1 CDC42BPA MYO19 PLK1 NUP93 ATG16L2 APEH NIPBL CHERP WDR20 DUSP1 CYREN PUM1 GOLGA4 ELOVL1 NFE2L1 ROBO1 POLR1G RABL6 SENP7 ADCY7 HIRA MUC17 NAT9 HTD2 RAVER1 DMTF1 ACACA MGA RNF145 AXIN2 NDUFS1 SIRT6 NIP7 CCDC142 ATP5MC1 HAX1 ACACB GON4L CS SEC13 TMUB1 ZNF74 ZNF615 ZSCAN2 CCDC138 NEURL4 HSP90AA1 SLC67A1 PLSCR1 ZDHHC7 FLNC WDR74 ARHGEF10 ZNF800 FAN1 NUCB1 ATF3 TSPAN3 METTL16 VEZT CPNE1 SLX1B ARHGDIA GPATCH2L SLC24A1 CALM3 FNBP1L CFL1 INO80C NEDD4 RMND5B PITPNM3 CTU2 UROS KHDC4 HNRNPA2B1 HTATSF1 EML3 ZNF33A PPARA OSBPL8 PARP11 HMGCS1 SKOR1 NPC2 PSMA3 MRS2 PLEC CNTROB SLC39A14 GUSB PLEKHG5 SEMA4D LAMA2 MYO1C NCOA4 CCDC88A NBPF6 PMEPA1 PPP4C HERC3 TRIM27 SNAP47 PCDHGB4 PELP1 ERBIN BIRC2 PPIP5K1 TINAGL1 NFATC1 GLCE SKIL TJP1 PRRC2C MAD1L1 NSD2 ANKRD36C SH3BP2 PRPF39 USP20 CCDC9B NBPF14 E2F8 AP2B1 SRSF5 LIMA1 FNIP1 RIMBP3B PRDM15 PCK1 ANKS3 DDX54 TARBP2 NAV2 UNKL DDX17 CASP7 HNRNPA1 WRNIP1 BAG6 CLASP1 COA6 BCL2L13 WDR89 EIF2A THADA SLC29A1 CCT3 CPNE3 LANCL1 CAD ASB4 PLEKHB1 MED23 CDC42EP5 RHOT1 SYNRG STK4 TRIM34 VRK2
Column: mmc3.xlsx-Table_S3C-Unnamed_10

Genes (467): DNAJC14 DNAH11 PIF1 SESN3 GPHRA ZNF343 ACTA2 ZBTB34 UBTF PPARA MPHOSPH6 OGFOD1 NFXL1 GRB10 YWHAH ARL1 FOS ACACB HIPK1 SKP2 TSC2 TTC14 TLCD2 NFATC1 ULK3 PRRC2C RNPEP VEGFA SNX10 P4HB MOB4 TMEM41B PPP1R9A SUPT20H LARP4 KIF2C SERPINB8 TMC6 GTPBP10 ATOSA RIPOR1 ASNS DMTF1 RHOC KRIT1 BFAR PTPN21 DAPK1 CLCN3 EMP1 GSTCD LRRK1 HDAC4 MTA1 DUSP1 IFT122 MAP2K3 RC3H2 TCF7L2 MAP3K7 ZNF142 CEP85 HS3ST3B1 TFCP2 CCND1 WDR20 IQGAP3 NELFA NACC2 TINAGL1 NAP1L1 UNKL NEK1 HDHD5 NPR2 PSME3 SLC1A5 IK SLCO4A1 NUCLEOLIN M6PR FANCI NDFIP2 SART3 MYL12B PMEPA1 KIF14 UBE2E3 EPS15L1 GNPDA1 DNAJA4 BTAF1 CDK4 C2CD3 FLII MLX SUPT7L NIP7 ADCY7 NAV1 GNE RNF145 ZNF74 CALU ACACA C14orf93 NBPF14 HEPH HIP1R RCAN1 SHMT2 RTN3 GIT2 VRK3 GANAB ZFP30 ZBTB18 CIRBP CCT8 NAPEPLD STAU2 RIMBP2 APAF1 NRF1 PEX19 NREP STAG2 FZD3 MTNAP1 THNSL1 ZC2HC1A KIAA2013 CCT6A RHOT1 E2F5 STEAP2 SVEP1 FRYL ARFGAP2 PCK1 RAB27A SEC61A2 SEC31A RCN2 ABCC5 CDC25C KLC1 MMS19 PRPF39 ANXA1 PLEKHG5 TFIP11 ELOVL1 ARHGEF28 CTDSP2 RC3H1 MCFD2 TEX2 MGA ZNF37A ABCC1 PNPLA6 PEDS1-UBE2V1 PPP1R12A AP1B1 PDE5A SDCBP ZRANB3 SUMF2 NUBPL MEF2A L3MBTL3 ATP8B1 GSDMB HMGXB4 ZNF248 SLC29A2 KIFAP3 USP39 TFF2 DDX56 YWHAE CDK5RAP3 CD83 ELAPOR1 RBM33 PPP1R26 HERC4 IL7 STXBP5 CDC42BPA ZNF594 CCDC18 ABHD14B SLC2A1 SAMD8 FTH1 GIGYF2 P3H4 MECP2 ZNF544 KANSL1 PPP2R2C POLR2B CALCOCO2 MUC5AC ALDH3A2 IL6ST PCSK5 ATF3 TBC1D23 HSF4 NT5C3A CHERP NUP42 SNX5 METTL13 AAAS JADE1 SCML1 MIDEAS SLC35D4 ABCA2 ASIC3 KAT14 PAXBP1 IGFBP3 CCDC9B HDAC6 DOC2A FARSA EDRF1 SLC4A8 GLT8D1 ZNF92 WDR90 CLN3 DIS3L2 CAST CLDN2 CLINT1 FASTK ABI1 RBM15 COA6 NLN MORC3 PARP11 FEZ2 ADGRG1 CD46 CCDC14 TMC8 LIMA1 MIEN1 XBP1 TANK TGFBR1 MSH4 ADAM15 ARL6IP4 PARP8 ZNF470 HYAL3 LY75-CD302 ORC4 TBL2 RECQL4 SMC6 STK25 ATG12 MAD1L1 JTB BMP4 MAN2A2 MRPS16 ZNF438 PLEKHM1 CYB561D1 PABPC1 SLC29A1 SFI1 MAVS CAD THADA CALB1 REV1 ZNF17 CCP110 UPF2 WRNIP1 AP4B1 DHX30 NEURL4 MRPL40 KRT17 FAN1 PLEC SNAP47 ATF7IP CCT3 IPO11 ANKRD49 TC2N RNF14 GMPR2 SLC3A2 CCDC88A ADAP1 NCAPD3 PRKDC AK4 HSPH1 PPFIBP1 LIG1 FAXDC2 TOX4 RPS3 IBTK FMNL2 RPS6KC1 CLSPN FLYWCH1 CYB561 REEP4 AMFR ZNF589 HNRNPA2B1 ZNF266 SNED1 HMOX2 COL6A1 ITCH CEP290 PHKA1 RCC1L PPP6R3 CLASP1 MATCAP2 NOP2 ADCY6 TRIM34 ST3GAL4 SETD5 GGA3 SYBU ARHGAP44 NKRF CCDC66 CEP78 PUF60 DNASE1L2 C2CD2 CHD9 ACO1 GGA1 PMS1 IPO5 CCDC51 NCOA1 RSL1D1 DDHD1 TAX1BP1 TACC1 MAT2A CAMSAP2 SMN2 MYO1B CNOT6 ZMYM5 RAB3IP REV3L NHS DEPDC5 KLHL8 PLSCR1 OTUD6B DOHH MYBBP1A RIC8B NSD2 ZNF469 METTL16 RALB ZBED8 EFHC1 ZNF561 ZNF160 GEM AFMID MGAT1 GCFC2 CACNA1E PTPRF TPGS2 HDHD2 FRG1 WWC2 ZNF81 COBLL1 POU2F1 WDSUB1 ASRGL1 SMARCC2 CCDC68 ZNF615 RMND5B CHTF18 ARHGAP12 SLBP EPS8 ZC3H11A GLS2 ZFAT NEDD4L FN1 DDIAS KIAA1549L SLC37A4 HDGF PISD SEPTIN10 FAM3D NOS1 FANCL CEP57 RASA1 ROBO1 RBM25 ZNF649 DCAF1 STOX1 NOP56 SLC1A3 ZKSCAN3 MBNL1 MARF1 RBM39 TFF1 SIRAL1 EPS8L2 BIRC2 ZNF302 IFITM1 NMNAT3 CTNND1 PTPA MMAB GCOM1 DDX27 TFF3 TTLL12 RNF38 CEACAM1 ZNG1A LTN1 YJU2B KDM6A FOXA2 GAPVD1 CDK5RAP1 POLR3E NAV2 FHDC1 PHF20L1 CCDC138 MYD88
Column: mmc3.xlsx-Table_S3G-Unnamed_8

Genes (483): DEPDC5 FANCL EDRF1 ZFP30 CCND1 SUPT20H MYD88 SEC31A GCFC2 CCP110 FRG1 M6PR ADAP1 CLSPN BIRC2 RBM25 PEX19 CHTF18 HDGF ELAPOR1 TACC1 UNKL NHS FAXDC2 ACACB CEP290 ARHGEF28 KBTBD11 GEM TBC1D23 ZNF561 ZNF589 SETD5 REV3L TANK RECQL4 STK25 GRB10 DLG5 PTPN21 ADAM15 ASIC3 NEDD4L DDX39B NAV1 PMEPA1 MECP2 MARF1 CALB1 GANAB ATP8B1 FAN1 TRIM27 TRIM34 PAXBP1 CYB561 NT5C3A CEP57 CHD9 SMC6 ZNF248 RIPOR1 DOC2A CCDC14 FLII DIS3L2 TC2N OTUD6B BTAF1 TINAGL1 ZC3H11A NFATC1 NOP56 CD46 SLC3A2 SEC61A2 DDX56 MPHOSPH6 KAT14 PPFIBP1 RHOC COL6A1 HNRNPA2B1 GPHRA MATCAP2 NREP C14orf93 HDAC4 MAP3K7 IL6ST CCDC18 PDE5A NIP7 OGFOD1 DAPK1 MRPS16 MUC5AC FEZ2 RASA1 PLEC RAD17 JADE1 MYL12B MYO1B ARHGAP12 BFAR MTA1 AMFR PTPRF SMN2 CCDC88A SART3 ZRANB3 TFF3 PISD NAP1L1 SLC1A3 PPARA FHDC1 TBL2 ZBTB34 KIF14 GSDMB HEPH DDIAS MAT2A HIP1R AAAS LENG8 EPS8L2 RTN3 REV1 RIMBP2 RNF38 NUP42 WWC2 ZNF469 APAF1 CLASP1 STOX1 KDM6A CDK4 GLS2 MIDEAS POU2F1 TFF1 ELOVL1 SFI1 FTH1 TFCP2 ZFAT LIG1 LRRK1 SEPTIN10 C2CD3 CCT3 ANXA1 GNE VEGFA HDHD5 CTNND1 STAU2 ACTA2 ZNF37A MLX DCAF1 GTPBP10 COBLL1 AP1B1 CCDC9B NAV2 PARP11 RNF14 PEDS1-UBE2V1 SDCBP KRIT1 SCML1 METTL13 ZNF343 METTL16 MAD1L1 ARFGAP2 NRF1 CIRBP SLC29A2 CLCN3 RSL1D1 MGAT1 NEK1 XBP1 IFITM1 HYAL3 ITCH IQGAP3 MMS19 ARL6IP4 ZNF649 NUBPL RHOT1 TGFBR1 COA6 MSH4 GAPVD1 FRYL ANKRD49 CALCOCO2 PUF60 RBM33 DUSP1 RBM39 MBNL1 CAD HDAC6 NUCLEOLIN TTC14 LIMA1 KIF2C GNPDA1 HSF4 TFIP11 NPR2 PRKDC NOS1 LTN1 SIRAL1 NACC2 CEACAM1 PSME3 CLINT1 RAB3IP THADA FZD3 ATF3 PARP8 PMS1 P4HB RPS6KC1 KIAA2013 PRRC2C RIC8B ABCA2 SLBP PLSCR1 TCF7L2 E2F5 CYFIP1 ZNG1A LY75-CD302 ALDH3A2 ATF6B TMC6 PABPC1 CHERP TOX4 FOS ZKSCAN3 HMGXB4 PCSK5 L3MBTL3 ABI1 EPS15L1 ARL1 GLT8D1 PRPF39 DOHH MORC3 DNAJC14 FN1 SVEP1 SMARCC2 PNPLA6 AK4 SLC2A1 ABHD14B TSC2 PPP6R3 TAX1BP1 PPP1R12A ABCC5 CACNA1E ADGRG1 IK ZNF160 CAMSAP2 WDR90 REEP4 STXBP5 HMOX2 IPO5 JTB NAPEPLD RNF145 USP39 RNPEP SLC4A8 ARHGEF10 MGA SLC35D4 ATOSA SHMT2 KLC1 ATF7IP SLCO4A1 CDK5RAP1 ZNF74 GMPR2 TMC8 SNX10 ROBO1 NFXL1 PHKA1 POLR2B TEX2 WRNIP1 CALU GSTCD ZBTB18 RPS3 MAVS PPP1R26 ZNF544 NBPF14 DNAH11 CYB561D1 GGA1 ACO1 ZMYM5 IGFBP3 LARP4 CTDSP2 TLCD2 PLEKHM1 PHF20L1 KIAA1549L CDK7 ZNF92 UBE2E3 KLHL8 YWHAH MCFD2 BMP4 RC3H2 BAG6 AFMID RMND5B MEF2A ATG12 ZC2HC1A ZBED8 PPP2R2C SYBU FLYWCH1 EFHC1 SKP2 ZNF81 ZNF17 FARSA SNAP47 CDC42BPA NSD2 MTNAP1 ZNF266 HS3ST3B1 CCT6A TTLL12 SNED1 VRK3 DHX30 CEP85 CCDC66 CCDC51 WDR20 GCOM1 ZNF615 MMAB RAB27A MUC4 PTPA DNASE1L2 MAN2A2 CD83 CCT8 GIGYF2 CLN3 RALB SLC37A4 PIF1 FMNL2 UPF2 ARHGAP44 MIEN1 NKRF AP4B1 SLC1A5 CNOT6 PIGW PSMB8 IL7 ST3GAL4 MAP2K3 HLA-A SUMF2 TMEM41B YWHAE ZNF438 ASNS IPO11 PCK1 CDC25C NCOA1 HDHD2 NMNAT3 UBTF DNAJA4 IBTK SESN3 DDX27 STAG2 PPP1R9A KANSL1 ZNF142 ABCC1 PLEKHG5 SLC29A1 YJU2B RCN2 ULK3 CDK5RAP3 ASRGL1 KIFAP3 ZNF302 ZNF594 P3H4 POLR3E FAM3D STEAP2 GGA3 SERPINB8 NDFIP2 NELFA CLDN2 CAST CCDC68 EPS8 WDSUB1 MYBBP1A ADCY6 RC3H1 DDHD1 RCC1L GIT2 ACACA SNX5 HIPK1 SAMD8 MOB4 HERC4 KRT17 THNSL1 NOP2 TPGS2 CEP78 C2CD2 SUPT7L TFF2 RBM15 ORC4 TJP1 NLN DMTF1 IFT122 RCAN1 FOXA2 NCAPD3 FASTK EMP1 CCDC138 ZNF470 HSPH1 ADCY7 FANCI MRPL40 NEURL4
Column: mmc3.xlsx-Table_S3G-Unnamed_9

Genes (192): MYO1C JUP MMP1 ITGA8 MYH7B MYO1E ITGB2 KRT5 MMP17 MYO1F CDH1 TIMP1 CDH2 ROCK1 ADAM10 CLIC1 MYH15 MMP14 ZEB1 TIMP3 CCND1 MYO1A CLDN7 TWIST1 LMNA ENO1 MYLK CLDN2 KRT7 KLF8 MYH11 PPP2R1A ACTC1 CLDN8 MMP9 MYO10 ITGAX SIX1 MMP23B ERBB2 TUBA1B MYL6 ITGA2B CLDN4 CLDN23 CLDN3 TIMP4 MYO5A LDHB EPCAM ITGAV CLDN14 MMP11 ITGAE EZR CLDN20 KRT6A MYO3A ITGB6 ITGA9 KRT15 ITGA3 ITGA2 CFL1 VIM CLDN16 MMP21 ITGA6 ROCK2 MAPK6 TCF3 KRT20 MYO9A MYLIP KRT6B MYO5C MYO5B CLDN6 MYO1G ITGB4 MYO7A MYO6 MMP10 ITGA5 TAGLN KRT8 MMP24 SRC FSCN1 ITGB1 ITGB7 MMP13 MYO1B PLS3 ACTB ARHGDIB MMP25 SNAI1 HSPA9 TFAP2A ANXA3 MMP20 PRDX1 BMI1 OCLN KLF4 SOX2 MMP8 MYL9 MMP28 CLDN5 ITGA10 KRT17 HSP90AA1 FN1 LIMK1 ITGA1 CCL2 TXN TGFB1 ITGA11 CLDN12 TCF4 ANXA2 CDKN1B KRT19 THBS1 CLDN24 TJP1 CLDN1 CLDN17 MMP3 MMP15 ANXA5 ITGB3 MYO15A TWIST2 ITGA7 MMP16 MYO3B SNAI2 CLDN9 MYL5 CLDN10 ITGAM ANXA6 MMP2 MYO7B PFN3 EGFR ITGAL LCN2 AKT1 MMP26 MYO9B ZEB2 ITGB5 GSC MMP12 PRRX1 MYH14 LIMA1 KRT26 VCL KRT14 CLDN18 ITGB8 ITGA4 PFN1 MMP7 FSCN2 HSPD1 PFN2 TIMP2 MYH13 MYO18A CLDN34 ANXA1 CLDN22 MSN FOXC2 MMP27 MMP19 MYO1D KRT18 CTNNB1 TAGLN2 MYH10 DSP MYH9 MAPK1 ITGAD
Column: mmc3.xlsx-Table_S3H-Unnamed_1

Genes (159): ITGB7 TIMP3 ENO1 MYH7B KRT6B PFN3 ANXA2 EPCAM MYH10 KRT19 MYH11 KRT17 ITGA11 MMP12 MMP21 TCF4 CLDN18 TAGLN MMP20 MYO9A MYH14 MAPK1 PPP2R1A MMP9 ROCK1 KLF8 CLDN5 MMP2 FOXC2 TIMP2 ANXA6 TGFB1 ITGB4 CLDN20 FSCN1 CLDN9 MYO1D CDH1 CD274 ACTB OCLN MYH15 MYO18A CLDN12 LMNA FN1 LDHB ITGA7 ADAM10 CLDN22 ROCK2 HSP90AA1 CLDN17 MMP3 CLDN24 ITGAM KRT26 CLDN1 CLDN10 KRT15 MMP19 MAPK6 KLF4 CLDN8 MMP26 MYO3B PRRX1 ARHGDIB KRT5 ITGA4 ACTC1 MMP14 CCL2 SNAI1 ITGAE MMP28 THBS1 CLDN34 CLDN7 LIMA1 MYO1E MYO7A KRT20 MYO5C TWIST2 MYO9B ITGB1 MYH13 CLDN23 ITGA6 ANXA1 ITGB3 DSP MYL5 ITGAV ZEB2 SNAI2 ITGA5 CLDN2 MYO5B ITGA9 BMI1 CDKN1B CLDN14 KRT6A ITGAL ITGA10 ITGB6 CLDN6 MYH9 MYO3A TIMP4 ITGAD HSPA9 MYLK KRT7 EGFR MYO10 ZEB1 TFAP2A KRT18 TUBA1B KRT80 EZR TCF3 ITGB5 HSPD1 KRT14 MYO5A LCN2 MYL6 MYO1G CLDN4 MYO1B PFN1 SRC GSC ITGAX MYL9 SOX2 PFN2 TXN ITGB2 CLDN3 MYO1F ITGA3 MMP24 CLIC1 MYO1A ITGA2 CFL1 SIX1 MYO6 CDH2 ITGA2B VIM MMP1 MYO7B MMP16
Column: mmc3.xlsx-Table_S3H-Unnamed_3

Paper: PMC8334386
